Paper: PMC6019456
Source: Rummagene, which extracts columns of genes from supplementary tables. Genes are given as human symbols even where the study used another organism, and not in the table's order.

Column: fneur-09-00459.nxml--Gene
Caption: For many of the **1**  This table shows curation of genes identified in (A) etoposide /doxorubicin resistance or (B) susceptibility, their mechanism of action, means of experimental validation of the genes, correlation to survival, cancers in which they were identified, and the associated referenceETOPOSIDE RESISTANCEKEAP1MDR1C9OrF82SMARCAB1SMARCAE1ElF4a1ABCB1CHEK2TP53TOP2ATOP2BETOPOSIDE SUSCEPTIBILITYSEMA5ASLC7A6PRMT7UVRAGARID1AEZH2
Genes (12): ABCB1, ARID1A, CHEK2, EZH2, KEAP1, PRMT7, SEMA5A, SLC7A6, TOP2A, TOP2B, TP53, UVRAG
